Paper: PMC9637574
Source: Rummagene, which extracts columns of genes from supplementary tables. Genes are given as human symbols even where the study used another organism, and not in the table's order.

Column: main.nxml--Gene
Caption: DNA diluted 1:10 in ultrapure water, 0.6 μl of each primer at 10 μM (**Table 3**)  List of primers used in the real-time PCR analysisSDC1SDC2SDC3SDC4GPC1GPC2GPC3GPC4GPC5GPC618S
Genes (10): GPC1, GPC2, GPC3, GPC4, GPC5, GPC6, SDC1, SDC2, SDC3, SDC4
